Paper: PMC11782130
Gene lists read by software from the paper's tables and supplementary files (Rummagene). Names were converted to human gene symbols, whatever the organism studied; row order is not kept.

Column: DataSheet4.xlsx-Sheet2-Unnamed_1
Genes (27): HOXA1, HOXA10, HOXA13, HOXA2, HOXA4, HOXA5, HOXA6, HOXA7, HOXA9, HOXB13, HOXB2, HOXB3, HOXB4, HOXB5, HOXB6, HOXB7, HOXB8, HOXC11, HOXC13, HOXC4, HOXC8, HOXD12, HOXD13, HOXD3, HOXD4, HOXD8, HOXD9

Column: DataSheet2.xlsx-Sheet1-Symbol; DataSheet2.xlsx-Sheet1-gene
Genes (181): AHR, ALX1, ALX3, ALX4, ARID5A, ARID5B, ARNT2, ATF3, BCL11A, BCL11B, BNC1, CEBPA, CEBPD, CREB5, DACH1, DACH2, DBP, DMRT2, E2F8, EBF2, EBF3, EGR1, EGR2, EGR3, EMX2, EN1, EPAS1, ERG, ESR1, ESRRG, ETV4, FOXC1, FOXC2, FOXD2, FOXF1, FOXF2, FOXG1, FOXO1, FOXP1, FOXP2, GATA2, GATA3, GATA6, GLIS1, GLIS3, GRHL1, HAND2, HES7, HIF1A, HIF3A, HIVEP3, HMGA2, HOXA1, HOXA10, HOXA3, HOXA4, HOXA5, HOXA6, HOXA7, HOXA9, HOXB2, HOXB3, HOXB4, HOXB5, HOXB6, HOXB7, HOXB8, HOXB9, HOXC10, HOXC4, HOXC5, HOXC6, HOXC8, HOXC9, HOXD3, HOXD4, HOXD8, HOXD9, HSF4, ID3, ID4, IKZF4, IRF1, IRF7, IRF9, KLF15, KLF5, KLF8, KLF9, LEF1, LHX2, LMX1B, MAFB, MECOM, MEIS1, MEOX1, MEOX2, MLXIPL, MSX2, MYC, MYRF, NFIB, NFIL3, NR1D2, NR2F1, NR2F2, OTX2, PARP12, PAX6, PBX1, PBX4, PEG3, PITX2, PKNOX2, PLAGL1, PLEK, POU3F3, POU3F4, PPARG, PRDM1, PRDM16, PRDM8, PURG, RARB, RCOR2, RERE, RFX2, RORA, RUNX3, SETBP1, SIX1, SIX2, SIX4, SMAD3, SMAD9, SOX11, SOX5, SOX9, SP100, SP110, SP140, SP4, STAT1, STAT2, TBX1, TBX15, TBX2, TBX5, TCF24, TCF7, TCF7L1, TCFL5, TEAD4, TEF, TFAP2B, TFCP2L1, TFEB, TFEC, THRA, THYN1, TOX, TSC22D1, TSC22D3, TSHZ2, TUB, TULP1, TWIST2, VAX2, VDR, ZBTB16, ZBTB2, ZBTB7C, ZFHX2, ZFHX3, ZFHX4, ZHX2, ZHX3, ZIC1, ZKSCAN2, ZNFX1, ZSCAN18
